Source: Rummagene, which extracts columns of genes from supplementary tables. Genes are given as human symbols even where the study used another organism, and not in the table's order.

Genes (21): ACLY, AKT2, AQP2, FOXP3, G6PD, GLP1R, GPD1, GSK3B, HMOX1, ICAM1, IDE, IKBKB, IL12B, IL6, IRS1, IRS2, MAPK14, NFKB1, PIK3R1, STX4, TRIB3
Column: 13098_2022_Article_878.nxml--Symbol
Caption: (phase 3), gene expression profiling was performed in diabetic patients who later (at least **5**)  Significantly dysregulated genes in T2D + CHD vs. control groupsACLYAKT2AQP2FOXP3G6PDGLP1RGPD1GSK3BHMOX1ICAM1IDEIKBKBIL12BIL6IRS1IRS2MAPK14NFKB1PIK3R1STX4TRIB3

Paper: PMC9336005
